Paper: PMC6392345
Gene lists read by software from the paper's tables and supplementary files (Rummagene). Names were converted to human gene symbols, whatever the organism studied; row order is not kept.

Column: ECE3-9-2046-s001.docx-7-Unnamed_2
Caption: in red foxes (Debenham et al., 2005; R. Wayne, personal communication; Supporting information Table **S1**)  Click here for additional data file
Genes (65): AGRN, ARHGAP17, ASIC2, ATG16L1, ATP1A4, BAIAP2L1, CA10, CA5A, CASQ1, CCDC40, CD22, CD84, DARS1, DOCK8, DSCAML1, EFL1, EPB41L4B, ESYT3, ETS1, FAM117A, FBH1, FBXO41, FGD5, FLI1, FNTB, FRMD4A, FRRS1L, GALNT14, ILKAP, ISG15, JAKMIP3, KCNG1, LRP1B, MAPK4, MGAT5B, MRPL18, MTMR12, MYH7B, NAV2, NCSTN, NIBAN1, NNMT, PDLIM5, PTPRK, RAI1, RPRD1B, RPTOR, SAPCD2, SAXO2, SLC10A7, SMOC2, SNX11, SORCS3, SORT1, TAF4B, TCP1, TIAM1, TMEM214, TOGARAM2, TPK1, TRAPPC9, TSPAN15, UBR5, UBXN11, WDFY4
